Paper: PMC7550107
Source: Rummagene, which extracts columns of genes from supplementary tables. Genes are given as human symbols even where the study used another organism, and not in the table's order.

Column: cmar-12-9787.nxml--Target_Gene
Caption: of 20μL. The primers for ANLN, CENPF, KIF2C, TPX2, NDC80, and GAPDH were designed (**Table 1**)  Primer Sequences Used to Amplify Target Genes by Real-Time RT-PCRANLNCENPFKIF2CTPX2NDC80GAPDH
Genes (6): KIF2C, GAPDH, TPX2, ANLN, CENPF, NDC80
